Paper: PMC6063960 (part 1 of 4)
Gene lists read by software from the paper's tables and supplementary files (Rummagene). Names were converted to human gene symbols, whatever the organism studied; row order is not kept.

Column: 41598_2018_29472_MOESM3_ESM.xlsx-Sheet1-A4GALT
Caption: Differential expression analysis revealed **2**  Supplementary Table 2
Genes (747): ABCA3, ABCA6, ABCA8, ABCA9, ABLIM3, ACACB, ACKR1, ACKR2, ACKR3, ACP3, ACP7, ACSBG1, ACVRL1, ADAM23, ADAM33, ADAMTS1, ADAMTS10, ADAMTS2, ADAMTS4, ADAMTSL1, ADAP2, ADCY2, ADCY6, ADGRA2, ADGRD1, ADGRL3, ADH1B, ADH7, ADIPOR1, ADRB2, AGTR1, AKAP12, AKR1B10, ALDH1A2, ALDH3B2, ALOX12B, ALOXE3, AMMECR1, ANKEF1, ANKRD33B, AOC3, AOX1, APBB1, APOL6, APOLD1, AQP9, AR, ARFGEF3, ARG1, ARHGAP11A, ARHGAP6, ARHGEF25, ARHGEF26, ASAP2, ASPM, ATF3, ATIC, ATOH8, ATP10A, ATP10B, ATP6V1B2, ATP6V1D, ATP8B2, AURKA, AVPR1A, AXL, BAG2, BCAR3, BCL2, BDH1, BHMT2, BIRC5, BLM, BLNK, BMAL2, BMP3, BOC, BPIFC, BRIP1, BTC, BTNL9, BUB1, C11orf96, C12orf56, C14orf132, C1QTNF2, C7, CACNA1H, CADM3, CALML3, CAVIN2, CAVIN3, CBX7, CCL14, CCL18, CCL22, CCN1, CCN2, CCN5, CCNB1, CCNB2, CCR5, CCR7, CCT6A, CD1B, CD2, CD300LG, CD34, CD3D, CD3E, CD3G, CD69, CDC25A, CDC6, CDCA2, CDCA5, CDH26, CDH3, CDK5R1, CDKN2B, CDKN3, CEACAM19, CEACAM5, CEBPD, CEP55, CERS3, CFD, CHI3L2, CHRD, CHRNA9, CKAP2, CKMT1A, CLDN11, CLDN23, CLDN5, CLDN8, CLEC2A, CLEC3B, CLEC7A, CLSPN, CNDP2, CNFN, CNKSR2, CNNM4, CNTNAP3, COL16A1, COLEC12, COX5A, CPA4, CPED1, CPZ, CRAT, CRCT1, CROCC, CSRNP1, CST7, CSTB, CTHRC1, CTLA4, CTSC, CTSF, CWH43, CXCL10, CXCL2, CYCS, CYP2W1, CYP3A5, CYP4B1, CYP4F22, CYSRT1, DBN1, DCHS1, DCLK1, DDR2, DENND2A, DEPDC1B, DHCR7, DIPK2B, DKC1, DKK1, DKK2, DLGAP5, DPAGT1, DSG3, DUOXA1, DUSP1, DUSP14, DYNLL1, DZIP1L, E2F2, E2F8, EBF3, EBNA1BP2, EDN1, EEF2K, EFEMP2, EFR3B, EGFL7, ELN, ELOVL3, ELOVL4, ELOVL7, EMILIN1, EMILIN2, EMP3, ENDOU, ENPEP, EPGN, EPHB1, EPHX3, EPN3, EPSTI1, ERG28, ERO1A, ERVMER34-1, ESR1, ESRP1, EVC2, EXO1, EZH2, F10, F3, FABP3, FABP5, FAM110C, FAM111B, FAM180A, FAM180B, FAM25A, FAP, FAT3, FBLN7, FBXO45, FCGRT, FCHSD1, FDFT1, FEN1, FERMT2, FGFR1, FILIP1, FKBP10, FLT4, FN1, FOS, FOSB, FOXN1, FREM1, FRMPD1, FSTL3, FUT2, FXYD1, FYB1, GADD45B, GALNT16, GALNT17, GALNT6, GAR1, GAS1, GAS6, GASK1A, GATA3, GBA1, GBP1, GBP3, GBP4, GBP5, GBP6, GCH1, GCNT4, GDA, GDPD3, GFPT2, GGCT, GGH, GINS2, GJB4, GJB6, GJC2, GLRX, GLTP, GPATCH4, GPIHBP1, GPR15LG, GREB1, GREB1L, GREM2, GSDMA, GSDMC, GSTM5, GUCY1A2, GXYLT2, GYPC, H1-1, H2BC9, H3C12, H3C3, HAL, HAS2, HEPHL1, HERC6, HIC1, HIGD1A, HJURP, HK2, HMCN2, HMGCR, HMOX1, HOMER1, HPSE, HSPA12B, HSPA4L, HSPB7, HTRA3, HYAL4, ICOS, ID4, IDH3A, IDO1, IFI27, IFI44, IFI6, IFIH1, IFIT3, IGDCC4, IGFBP5, IGFBP6, IKZF2, IKZF3, IL2RG, IL34, IL36B, IL36G, IL36RN, INA, INMT, IQCN, IRS1, ISLR, ITGA11, ITGA7, ITGB3, ITIH5, IVL, JCHAIN, JDP2, JPH2, JUN, JUNB, JUND, KANK3, KAZALD1, KCNA1, KCNA6, KCND2, KCNJ15, KCNK2, KCNK6, KCTD1, KIF11, KIF18A, KIF23, KIF26A, KIF4A, KLF15, KLF2, KLF9, KLK8, KLK9, KNL1, KPNA2, KRT31, KRT77, KRT79, KRT9, LAD1, LAMA5, LAMB2, LAMC3, LAMP3, LCE2A, LCE3D, LCE3E, LCP1, LEO1, LHX6, LIFR, LIMS2, LOXL4, LPAR5, LRATD1, LRP5, LRRC17, LRRN4CL, LTBP4, LVRN, LYPD3, LYPD5, LYZ, MAMDC2, MAN1C1, MAP3K9, MAPT, MCM10, MDGA1, ME1, MEDAG, MEGF6, MELK, METAP1, MFSD2A, MMP12, MMP16, MMP27, MPDZ, MPHOSPH6, MPZL2, MPZL3, MRC2, MREG, MRGPRF, MRPL13, MSX1, MT1E, MT1M, MT1X, MT2A, MTFR2, MX1, MXD1, MXRA8, MYC, MYCBP, MYD88, MYH14, NCAPH, NCKAP5L, NDC80, NDRG4, NEDD9, NEK2, NELL2, NETO2, NEU2, NFATC4, NFE2L3, NIPAL4, NLRP3, NNMT, NOD2, NOVA1, NPR1, NPY1R, NR4A1, NR4A2, NRBF2, NRN1, NT5C3A, NTN1, NTN4, NUAK1, NUSAP1, OAF, OAS1, OAS2, OAS3, OASL, OLFML3, ORAI3, ORC6, OSR1, OSR2, OTUB2, P3H1, P3H3, PA2G4, PABPC3, PAK3, PALM, PAMR1, PAX3, PBXIP1, PCDH12, PCDH20, PCOLCE, PCSK5, PDCD10, PDE2A, PDGFC, PDGFRL, PDK4, PDLIM3, PDZK1IP1, PDZRN4, PELI2, PFKFB2, PGAM1, PGLYRP3, PGM2, PGM5, PHAF1, PHLDB1, PHYHIP, PI16, PI3, PIEZO2, PKDCC, PKHD1L1, PKN1, PLA2G2A, PLA2G2F, PLA2G3, PLA2G4D, PLA2G4E, PLAC9, PLBD1, PLCH2, PLEKHA6, PLEKHG5, PLPP3, PM20D1, PNLIPRP3, PNP, PNPLA7, PODN, POFUT2, POLR3G, POPDC2, PPARD, PPIF, PPP1R15A, PRC1, PRDM1, PRELID1, PRKG2, PRR11, PRRG4, PRSS27, PSMA5, PSMD11, PSMD12, PSME2, PSME3, PTGER2, PTGIS, PTPRE, PTPRS, PTPRU, PTTG1, PXDC1, PYCARD, PYROXD2, RAB25, RAB38, RAB3B, RAB3IL1, RABIF, RAD51AP1, RAI2, RAPGEF3, RASD1, RCN3, RDH12, RDH16, RECK, RGCC, RGS16, RGS2, RGS20, RHOB, RHOBTB3, RIGI, RIMS3, RIPK4, RMI2, RNF222, ROR2, RPTN, RRAS, RRM2, RSAD2, S100A14, S100A16, S100A2, S100A7A, SAMD4A, SAMD9, SAMSN1, SCARA5, SCCPDH, SDC2, SDK2, SDR42E1, SDR9C7, SEMA3A, SEMA3B, SEMA3D, SEMA3E, SEMA6B, SEPHS2, SERINC2, SERPINA5, SERPINB4, SERPINB8, SERPINF1, SERPINH1, SFN, SGO1, SGPP2, SGSM1, SHANK3, SHB, SHC2, SKA1, SLAMF7, SLC12A4, SLC15A1, SLC16A9, SLC25A44, SLC25A5, SLC26A9, SLC27A1, SLC28A3, SLC31A1, SLC39A6, SLC43A1, SLC6A14, SLC6A2, SLC7A1, SLC7A11, SLC7A5, SLC7A8, SLITRK4, SMIM3, SMOC2, SMOX, SMPDL3B, SNCG, SOCS3, SOX13, SOX5, SOX7, SPIN4, SPOCK2, SPRR2B, SPRR2D, SPRR2E, SPRY2, SQLE, SRM, SRXN1, STAB2, STARD9, STAT1, STIL, STK32B, STRIP2, STUM, SULT2B1, SVEP1, SYBU, SYDE2, SYNE1, SYNE3, SYT8, TAFA5, TAMALIN, TBX15, TDP2, TECR, TENM1, TENM2, TFDP1, TGFB1I1, TGFBR3, TGM1, TGM3, THBS3, TIE1, TIGAR, TIGIT, TINAGL1, TIPARP, TLE2, TLL1, TLN2, TLR4, TMEM119, TMEM132C, TMEM40, TMEM45B, TMEM54, TMEM86A, TMPRSS11D, TNFAIP3, TNFRSF21, TNFSF10, TOP2A, TPBG, TPD52L1, TPPP, TPX2, TREX2, TRIM14, TRIM16, TRPV3, TSC22D1, TSC22D3, TSPAN4, TSPAN8, TTC39A, TTC39B, TTC9, TTK, TUBA1C, TWIST1, TXNDC17, USB1, USP2, UST, UTP3, UTP4, VDAC1, VSIG10L, VSNL1, WDR53, WEE1, WFDC12, WFS1, WIF1, WNK2, WNT5A, WSCD1, XAF1, XDH, XKRX, XPNPEP2, YOD1, ZBTB16, ZCCHC24, ZFP36L2, ZFPM2, ZNF165, ZNF273, ZNF469, ZNF662, ZNF83, ZSCAN18

Column: 41598_2018_29472_MOESM5_ESM.xlsx-yellow_module_SP-CHST9
Caption: DEGs in CP vs C include previously identified psoriasis-associated genes such as IL36A/G, SPRR2A/B/F, SERPINB**4**  Supplementary Table 4
Genes (981): AARS2, ABAT, ABCA13, ABCA4, ABCB11, ABHD3, ABHD5, ACAA2, ACSL3, ACSL5, ACTBL2, ACTN1, ACVR1, ACVR2B, ADAM7, ADAMTS15, ADAMTS18, ADGRA3, ADGRB1, ADGRG7, ADGRL3, ADTRP, AGL, AGR2, AGXT, AHSG, AIFM3, AKR1D1, ALG11, AMBN, AMOTL1, ANGEL1, ANGPTL7, ANK1, ANKRD1, ANKRD65, ANKRD7, ANOS1, ANP32A, AP4M1, AP5Z1, ARHGAP22, ARHGAP28, ARHGEF19, ARPP21, ARSH, ASCL4, ATP6V0A4, ATP6V0D2, ATP8A2, ATP8B4, ATP9A, ATRNL1, AVIL, B3GAT2, B3GNT8, B4GALNT2, BAALC, BARX2, BASP1, BCAS1, BEAN1, BEX4, BHLHE22, BLOC1S5, BMP10, BMP8A, BNC2, BRINP3, BRS3, C11orf42, C16orf46, C17orf78, C18orf54, C19orf67, C1QTNF12, C2CD2, C2orf15, C2orf81, C6orf118, C6orf58, C9orf40, CA6, CACHD1, CACNA1E, CACNG4, CADM2, CALB2, CALCB, CALHM4, CALHM5, CAPN12, CAPN14, CAPN8, CARD18, CASD1, CASTOR1, CBLN1, CBLN2, CBX4, CCDC142, CCDC152, CCDC169, CCDC177, CCL20, CCNA1, CCNJ, CCT6B, CD163L1, CD180, CD1D, CD5L, CDHR2, CDKN2AIP, CDO1, CEACAM1, CECR2, CEP19, CERK, CES4A, CES5A, CFAP47, CFAP54, CGA, CHN2, CHRNA10, CHRNB4, CHST1, CHST2, CHST4, CHST6, CKM, CLDN14, CLDN19, CLDN20, CLHC1, CLK1, CLVS2, CMTM4, CMTM7, CMTM8, COCH, COL10A1, COL11A1, COL13A1, COL9A2, CPA1, CREG2, CRNN, CSDC2, CSGALNACT1, CSKMT, CSMD2, CST6, CTNNB1, CTNND2, CTSV, CXCL13, CXorf49, CYB5A, CYFIP2, CYP1B1, CYP27B1, CYP4F2, CYP4X1, CYRIA, DACH1, DAZL, DBT, DCAF4L1, DEMA1, DEPDC7, DLL3, DLX4, DMBT1, DMBX1, DMXL2, DNAAF19, DNAH10, DNAH14, DNAH17, DNAJC16, DNAJC5B, DNAJC6, DNASE1, DOP1B, DPEP1, DPP10, DRC9, DRD2, DRD5, DROSHA, DSG2, DSG4, DYNLT3, EDN2, EDRF1, EGR2, EHD3, ELAVL2, ELFN1, ELMOD3, ELOVL2, ENC1, ENTPD2, EPB41L1, EPHA10, EPHA4, EPYC, ERICH5, ERRFI1, ETS2, EVA1A, EXO5, FABP9, FAM135B, FAM181A, FAM241B, FAM24B, FAM47B, FAM86B2, FANCA, FANCL, FANK1, FARP2, FAXC, FAXDC2, FBP1, FBXO16, FBXO30, FBXO43, FCGR3B, FCHO1, FETUB, FGA, FGF1, FGF18, FGF5, FGG, FHAD1, FHIT, FLNB, FLRT3, FMNL3, FNBP1L, FNDC4, FNDC9, FOXC1, FOXD4L3, FOXF2, FRAS1, FREM2, FSD1, FSD1L, FXYD6, FYB2, FZD2, FZD3, FZD6, FZD7, GABRE, GABRP, GAD1, GAS2, GASK1B, GATA6, GCNT2, GCNT3, GFRA3, GKN2, GLS2, GMCL1, GMDS, GNAT2, GNG4, GNPAT, GOLGA4, GOLGA7B, GPC5, GPC6, GPD1, GPR137C, GPR160, GPR33, GPR37, GPR75, GPR78, GPRC5D, GRIA1, GRM5, GRM6, GSPT2, GSTM1, GTF2H2C_2, GULP1, H1-6, HAP1, HAPLN1, HCAR1, HELB, HEXIM2, HHAT, HHIP, HHIPL2, HK3, HLA-DQA2, HLTF, HMGCL, HMX2, HOXA10, HOXA2, HOXA9, HOXB7, HOXC13, HPN, HSD11B1L, HSD17B2, HTR2B, HYAL1, ICAM5, ICOSLG, IER3, IFNE, IGF2BP1, IGFL4, IL12A, IL13RA2, IL21, IL31RA, ILDR2, IQANK1, IQUB, IRAK3, ISM2, ISOC1, ITGB8, IVD, JMJD7, KALRN, KCNE2, KCNE3, KCNH1, KCNH5, KCNH8, KCNK12, KCNK13, KCNS3, KHDC4, KIAA2012, KIF1A, KIF26B, KLF1, KLF5, KLHDC7A, KLHDC8A, KLHL27, KLHL31, KLK12, KLK4, KLRC4, KLRG2, KNG1, KRT25, KRT26, KRT27, KRT28, KRT31, KRT32, KRT33A, KRT33B, KRT34, KRT35, KRT36, KRT38, KRT39, KRT40, KRT71, KRT72, KRT73, KRT74, KRT75, KRT81, KRT82, KRT83, KRT84, KRT85, KRT86, KRTAP1-1, KRTAP1-3, KRTAP1-4, KRTAP1-5, KRTAP10-1, KRTAP10-10, KRTAP10-11, KRTAP10-12, KRTAP10-2, KRTAP10-3, KRTAP10-4, KRTAP10-5, KRTAP10-6, KRTAP10-7, KRTAP10-8, KRTAP10-9, KRTAP11-1, KRTAP12-1, KRTAP12-2, KRTAP12-3, KRTAP12-4, KRTAP13-2, KRTAP16-1, KRTAP17-1, KRTAP19-1, KRTAP19-3, KRTAP19-5, KRTAP2-1, KRTAP2-2, KRTAP2-3, KRTAP2-4, KRTAP20-2, KRTAP24-1, KRTAP26-1, KRTAP29-1, KRTAP3-1, KRTAP3-2, KRTAP3-3, KRTAP4-1, KRTAP4-11, KRTAP4-12, KRTAP4-2, KRTAP4-3, KRTAP4-4, KRTAP4-5, KRTAP4-6, KRTAP4-7, KRTAP4-8, KRTAP4-9, KRTAP5-1, KRTAP5-10, KRTAP5-11, KRTAP5-2, KRTAP5-3, KRTAP5-4, KRTAP5-5, KRTAP5-6, KRTAP5-7, KRTAP5-8, KRTAP5-9, KRTAP6-1, KRTAP7-1, KRTAP8-1, KRTAP9-1, KRTAP9-2, KRTAP9-3, KRTAP9-4, KRTAP9-6, KRTAP9-7, KRTAP9-8, KRTAP9-9, LANCL3, LDLRAD1, LEF1, LETM2, LGR4, LGR5, LHFPL1, LHFPL3, LHX2, LIPH, LIPK, LMAN1L, LOC389831, LPAR2, LPCAT3, LRAT, LRATD2, LRFN2, LRRC15, LRRC4, LRRC46, LRRN3, LSMEM1, LTBP2, LUC7L, LY6G5B, LY6G6D, LYG2, LYPD6, MAGED4B, MAGEE2, MALRD1, MAP3K8, MAPK10, MAPK8IP2, MARCKSL1, MARVELD3, MASP1, MCCC1, MCF2, MCHR1, MDH1B, MEF2B, MEGF10, MEI4, MEN1, MEST, METTL13, MEX3A, MFSD6L, MFSD8, MGAM2, MGAT5, MID1, MID2, MIP, MKX, MLLT11, MME, MNMIP1, MOB3C, MRM1, MRPS25, MSI1, MSX2, MT4, MTAP, MTERF1, MTHFS, MTNR1A, MTRR, MTSS1, MYCN, MYH6, MYO10, MYO18B, MYO3B, MYOZ1, MYPN, NAA40, NAGK, NANOS1, NAV2, NDP, NEDD4L, NEFH, NEK10, NELL1, NES, NGB, NHLH2, NHLRC1, NKAIN3, NME7, NMNAT1, NOG, NOX5, NPBWR1, NPC1, NPL, NPPC, NPSR1, NR1H3, NR1H4, NR2C1, NRAP, NRP2, NTS, NUDT10, NXPH4, OGDHL, OLFM3, OMA1, OR2L8, OR4D9, OR51B2, OR51F2, OR52I1, ORMDL3, OXCT2, OXGR1, PADI1, PADI3, PAPPA, PAQR6, PARM1, PARP11, PAX1, PAX8, PBX3, PC, PCARE, PCDH15, PCED1A, PDE6B, PDE7A, PDK1, PDPN, PDRG1, PDXDC1, PDZRN3, PEX11A, PFN2, PGBD4, PHKA2, PHYHIPL, PIAS1, PIGR, PINLYP, PIRT, PITX2, PKP2, PLA1A, PLA2G2A, PLA2G2D, PLA2G2E, PLA2G7, PLAAT1, PLAT, PLB1, PLD3, PLEKHA7, PLEKHG3, PLEKHG4B, PLEKHG7, PLEKHM1, PLIN5, PMFBP1, POLN, POLR1A, PON1, POPDC3, POU2AF1, POU5F1, PPFIA1, PPFIBP2, PPM1H, PPM1K, PPM1N, PPP1R1C, PPP1R3B, PPP1R3C, PPP2R1B, PPTC7, PRB1, PRB2, PRB4, PREP, PRICKLE1, PRICKLE2, PROC, PROCR, PROZ, PRR15, PRR19, PRR5L, PRR9, PRSS21, PSG1, PTCD3, PTCHD4, PTHLH, PTN, PTPN20, PTPRR, PTPRT, PWWP3B, PXDN, PXMP2, QRFPR, RAB39A, RALYL, RANBP3L, RAPGEF4, RASEF, RASGRF1, RASL10A, RASL10B, RASL11B, RBM12B, RBMXL2, RBP1, RGS4, RHBDL3, RIMBP2, RIMBP3B, RIMS2, RIMS4, RNF125, RNF151, RNF152, RNF175, RNF182, RNF183, RNFT1, ROPN1, RORA, RPAP2, RPE65, RPP25L, RSPO2, RSPO4, RTKN2, RTP1, RUNX1, RXFP1, S100A1, S100A3, S1PR3, S1PR5, SAMD11, SAMD5, SCAND3, SCG5, SCN2B, SCN8A, SCNN1B, SCRG1, SCTR, SDSL, SEC14L2, SEMA4F, SEMA5A, SEMA6A, SEMG2, SENP8, SERPINA11, SERPINA4, SERPINA9, SERPINE2, SESN3, SEZ6L, SFRP1, SFXN5, SHANK2, SHF, SHH, SHISA2, SHROOM1, SIAH3, SIGLEC10, SIX4, SLC10A4, SLC12A3, SLC12A8, SLC14A2, SLC15A2, SLC18A1, SLC19A3, SLC1A6, SLC22A13, SLC22A16, SLC24A2, SLC27A6, SLC2A9, SLC35F3, SLC38A11, SLC38A12, SLC38A3, SLC39A10, SLC39A8, SLC40A1, SLC44A3, SLC46A3, SLC4A1, SLC4A3, SLC4A8, SLC51A, SLC51B, SLC5A8, SLC5A9, SLC6A17, SLC7A4, SLC7A6OS, SLC9A2, SLCO2B1, SLCO5A1, SLF1, SLFN12, SLITRK5, SLN, SLX4, SLX4IP, SMCO4, SMG9, SMOC1, SMTNL2, SNAPC3, SNX31, SORL1, SOSTDC1, SOWAHB, SOX9, SP6, SPATA31D1, SPATA45, SPATS1, SPECC1, SPIN3, SPIRE2, SPMAP2, SPMIP8, SPRR4, SPTB, SPTBN5, SRD5A1, SRD5A2, SRRM4, SST, ST6GALNAC4, STMN2, STMND1, STON2, STOX1, STRA6, STXBP5, STXBP5L, SULF2, SUOX, SUSD4, SV2A, SYNDIG1, SYT7, SYTL5, TAF1A, TAGLN3, TAS2R20, TAS2R4, TBC1D25, TBC1D30, TBCK, TCEAL2, TCF12, TCF7, TCHH, TCHHL1, TDRD1, TDRP, TENM2, TENM3, TENM4, TEX13B, TEX15, TFEC, THAP10, THAP2, THAP6, THBD, THNSL1, THSD7B, THTPA, TIGD4, TIMP4, TLCD1, TLCD4-RWDD3, TLR5, TM4SF1, TM4SF19, TM4SF20, TMC4, TMC6, TMC7, TMEM132A, TMEM144, TMEM150B, TMEM163, TMEM164, TMEM178B, TMEM182, TMEM229A, TMEM52, TMPRSS11E, TMPRSS3, TNC, TNFRSF13C, TNFRSF8, TNIK, TNK1, TNMD, TNN, TNNI1, TP53INP2, TP73, TRA2A, TRIL, TRIM17, TRIM2, TRIM6, TRIM61, TRIM68, TRIM9, TRIML1, TRMT13, TRMT44, TRNT1, TRPM8, TSHR, TSPAN32, TSPO2, TTLL4, TUG1, TXNL4B, UAP1L1, UBXN10, UNC13A, UNC5B, UNC5D, UPF2, USP14, USP29, VANGL1, VANGL2, VAPB, VASH1, VDR, VGF, VSIG8, VTCN1, VTN, VWA8, WDR31, WDR4, WNK3, WNK4, WNT8A, XAGE2, YEATS2, ZAN, ZAR1, ZBED8, ZBED8L, ZBTB44, ZBTB9, ZFP30, ZFP42, ZFP62, ZFP69B, ZFYVE27, ZGLP1, ZIC1, ZIC4, ZNF132, ZNF195, ZNF197, ZNF2, ZNF20, ZNF229, ZNF232, ZNF263, ZNF30, ZNF300, ZNF334, ZNF365, ZNF425, ZNF426, ZNF436, ZNF540, ZNF544, ZNF547, ZNF552, ZNF556, ZNF587B, ZNF594, ZNF607, ZNF664, ZNF674, ZNF691, ZNF695, ZNF697, ZNF713, ZNF724, ZNF730, ZNF780A, ZNF780B, ZNF785, ZNF786, ZNF81, ZNF814, ZNF883, ZSCAN12, ZSCAN22, ZSCAN23, ZSCAN31

Column: 41598_2018_29472_MOESM5_ESM.xlsx-lightcyan_module_HF-DMRTB1
Caption: DEGs in CP vs C include previously identified psoriasis-associated genes such as IL36A/G, SPRR2A/B/F, SERPINB**4**  Supplementary Table 4
Genes (205): ABCC8, ADGRG6, ADH7, ALKBH8, ALOX15, AMACR, AMY1A, ANKRD29, ANKRD44, APAF1, APOE, AQP8, ARL4C, ASCL5, AURKC, BRD8, C16orf95, C5orf47, C6orf15, CACNB4, CASP8AP2, CAT, CCDC154, CCDC190, CCDC88C, CCL24, CCL25, CDK10, CDKN2A, CEP152, CHRNE, CLDN6, CLEC17A, CPNE1, CR1L, CRTAC1, CRYAA, CSRP2, CXCL11, CYP26A1, CYSLTR2, DLX1, DLX2, DLX6, DMP1, DOP1A, DSG1, DSP, DUSP6, DZANK1, EDDM3B, EFCAB10, ELSPBP1, ENTPD3, EOMES, ETNK1, EVI2B, EVX1, FAIM2, FATE1, FBF1, FCHSD2, FCRL3, FNIP2, FZD10, GABRQ, GAL3ST2, GBP7, GDF6, GEMIN5, GFOD1, GKN1, GPLD1, GRM8, HEATR9, HECW2, HLA-DRB5, HMGB4, HOXA11, HOXA13, HOXC11, HRNR, HS3ST4, HSF2BP, IFNL4, IL40, INTS6, JARID2, KAT2B, KERA, KIAA0586, KIFBP, KIR3DL1, KRIT1, KRT9, LDB3, LECT2, LEMD1, LIPF, LMO4, LRRC8E, LTO1, MAFB, MAP3K4, MAP4, MCCD1, MED23, MKS1, MLH3, MLYCD, MTHFSD, MYLK2, NBPF3, NDUFAF7, NEFL, NEK4, NKX1-2, NLGN4X, NOS1, NRDE2, NRG1, NTRK1, NUAK2, OR10H3, OR2C3, OR6C65, OSGEPL1, OTX2, PAQR5, PCGF3, PGBD3, PHGR1, PHOSPHO2, POLR3D, PPP3CA, PPWD1, PRAMEF19, PRR27, PTCD1, RAD51D, RBM44, RIPK2, RTP5, SALL1, SARDH, SEBOX, SERTAD2, SFTPA1, SFTPA2, SHISA9, SLAMF9, SLC10A2, SLC23A1, SLC25A53, SLC30A8, SLC35B3, SLC5A5, SLC9A3, SMCO1, SPATA31C2, SPINK13, SPINK6, SPINK7, SPINK9, SULT1C3, SYCE3, SYT14, TAB2, TACR3, TAMM41, TBX4, TDRD12, THBS4, THOC1, TIFA, TJP3, TMCO2, TMIGD1, TMPRSS11F, TOX, TRIM49, TRIM64C, TRIM73, TRPC4, TTC9C, UBL4B, USP40, VWCE, WDR5B, XAGE3, ZC3H11D, ZC4H2, ZCCHC8, ZFP3, ZKSCAN4, ZKSCAN5, ZMYND8, ZNF181, ZNF189, ZNF322, ZNF37A, ZNF761, ZNF77, ZNF816-ZNF321P, ZSCAN20
